Paper: PMC10776601 (part 8 of 47)
Source: Rummagene, which extracts columns of genes from supplementary tables. Genes are given as human symbols even where the study used another organism, and not in the table's order.

Column: 41598_2024_51427_MOESM2_ESM.xlsx-4_shScrDMSO_Jensen_Enrichr-Unnamed_178
Caption: DMSO and shMfn1 TMZ cells, respectively, detected in three replicates per condition (Supplementary Dataset **S1**)  Supplementary Dataset S1
Genes (19): ADAM9, DNAJC3, DNAJC7, EDF1, EIF5A, ERP29, GOLM1, HNRNPA2B1, ILF3, KPNB1, MAP2K1, MCM7, MDH1, PSMC6, PTBP1, SCRG1, SERBP1, SLC16A1, SNRPG

Column: 41598_2024_51427_MOESM2_ESM.xlsx-4_shScrDMSO_Jensen_Enrichr-Unnamed_179
Caption: DMSO and shMfn1 TMZ cells, respectively, detected in three replicates per condition (Supplementary Dataset **S1**)  Supplementary Dataset S1
Genes (17): ACTR2, CAPZB, CHMP4B, FABP5, FKBP4, GSN, GSR, HMGB2, MCM3, NUCB1, NUCLEOLIN, PPID, RANGAP1, RPS7, SORT1, TCEA1, TPT1

Column: 41598_2024_51427_MOESM2_ESM.xlsx-4_shScrDMSO_Jensen_Enrichr-Unnamed_180
Caption: DMSO and shMfn1 TMZ cells, respectively, detected in three replicates per condition (Supplementary Dataset **S1**)  Supplementary Dataset S1
Genes (18): AGRN, ATP6V1A, FKBP3, FKBP4, GSR, HMGB1, HSP90AA1, ITGA6, MCM5, MDH1, NUCB1, REXO2, SERBP1, SNRPE, SPR, SRSF2, TUBB4B, USP5

Column: 41598_2024_51427_MOESM2_ESM.xlsx-4_shScrDMSO_Jensen_Enrichr-Unnamed_181
Caption: DMSO and shMfn1 TMZ cells, respectively, detected in three replicates per condition (Supplementary Dataset **S1**)  Supplementary Dataset S1
Genes (18): ADSL, AGT, BOC, CSF1, ERP29, FKBP3, HDGF, IDI1, IST1, KPNB1, MCM5, MDH2, NUCB1, PPIB, RAB11A, RAD23B, SNRPA1, YBX1

Column: 41598_2024_51427_MOESM2_ESM.xlsx-4_shScrDMSO_Jensen_Enrichr-Unnamed_182
Caption: DMSO and shMfn1 TMZ cells, respectively, detected in three replicates per condition (Supplementary Dataset **S1**)  Supplementary Dataset S1
Genes (15): AGRN, ARCN1, ARL3, DNAJC3, ELAVL1, FKBP4, GOLM1, MCM6, ME1, PDCD6, PDCD6IP, RPS8, SNRPA1, VCL, VCP

Column: 41598_2024_51427_MOESM2_ESM.xlsx-4_shScrDMSO_Jensen_Enrichr-Unnamed_183
Caption: DMSO and shMfn1 TMZ cells, respectively, detected in three replicates per condition (Supplementary Dataset **S1**)  Supplementary Dataset S1
Genes (17): ATP6V1A, CSF1, DDX5, DNAJC7, ERP44, FKBP3, GAPDH, GLO1, GSR, LMNB1, MCM6, PGLS, PROS1, PSMC5, RPL13A, STX7, VCL

Column: 41598_2024_51427_MOESM2_ESM.xlsx-4_shScrDMSO_Jensen_Enrichr-Unnamed_184
Caption: DMSO and shMfn1 TMZ cells, respectively, detected in three replicates per condition (Supplementary Dataset **S1**)  Supplementary Dataset S1
Genes (18): COPA, CUL1, EDF1, KPNB1, MCM3, PDCD6, PLOD1, PMEL, PSMC5, PSMC6, RBM3, RPS6, SLC25A5, SMPDL3A, SNRPB, TNPO1, TUBB4B, UBE2D3

Column: 41598_2024_51427_MOESM2_ESM.xlsx-4_shScrDMSO_Jensen_Enrichr-Unnamed_185
Caption: DMSO and shMfn1 TMZ cells, respectively, detected in three replicates per condition (Supplementary Dataset **S1**)  Supplementary Dataset S1
Genes (17): AGT, ARL3, CLSTN1, GAPDH, HSP90B1, MCM2, MCM5, NEO1, PARK7, PGD, PROS1, PSMC3, PSMC6, RANGAP1, RPS4X, TSG101, VCP

Column: 41598_2024_51427_MOESM2_ESM.xlsx-4_shScrDMSO_Jensen_Enrichr-Unnamed_186
Caption: DMSO and shMfn1 TMZ cells, respectively, detected in three replicates per condition (Supplementary Dataset **S1**)  Supplementary Dataset S1
Genes (17): APEH, ATP6V1A, COPA, FABP5, GLO1, ILF2, MCM2, PGM1, PLOD3, PTBP1, RAB1A, RBM8A, REXO2, SNRPA1, STIP1, SULF2, UBE2D3

Column: 41598_2024_51427_MOESM2_ESM.xlsx-4_shScrDMSO_Jensen_Enrichr-Unnamed_187
Caption: DMSO and shMfn1 TMZ cells, respectively, detected in three replicates per condition (Supplementary Dataset **S1**)  Supplementary Dataset S1
Genes (18): ACLY, CLSTN1, CUL1, ERP44, G3BP1, HSP90AA1, ITIH2, MCM6, PLOD2, PSMC1, PSMD13, RAD23B, RPL10A, SERBP1, SPR, SRSF1, TSG101, VCP

Column: 41598_2024_51427_MOESM2_ESM.xlsx-4_shScrDMSO_Jensen_Enrichr-Unnamed_188
Caption: DMSO and shMfn1 TMZ cells, respectively, detected in three replicates per condition (Supplementary Dataset **S1**)  Supplementary Dataset S1
Genes (18): ARL3, CANT1, CDC42, DNAJC3, EFNA5, GAPDH, HIC2, HSP90B1, NEDD4, NEO1, NUCB1, PLOD1, PLOD3, PSAP, PSMC5, PSMD12, PVR, VPS37C

Column: 41598_2024_51427_MOESM2_ESM.xlsx-4_shScrDMSO_Jensen_Enrichr-Unnamed_189
Caption: DMSO and shMfn1 TMZ cells, respectively, detected in three replicates per condition (Supplementary Dataset **S1**)  Supplementary Dataset S1
Genes (18): AGRN, COPA, ESD, GANAB, GLO1, HSP90AA1, ILF3, IPO5, PARK7, PKM, PLD3, PLOD2, PPM1L, PSMC2, PSMC6, RPL13A, SMPDL3A, STIP1

Column: 41598_2024_51427_MOESM2_ESM.xlsx-4_shScrDMSO_Jensen_Enrichr-Unnamed_190
Caption: DMSO and shMfn1 TMZ cells, respectively, detected in three replicates per condition (Supplementary Dataset **S1**)  Supplementary Dataset S1
Genes (18): APEH, CSF1, CUL1, DNAJC7, EDF1, FABP5, G3BP1, HSP90B1, MCM2, NUCLEOLIN, PLOD1, PLTP, PPP1CB, RAB1B, RBBP4, RPS3A, SERBP1, TSG101

Column: 41598_2024_51427_MOESM2_ESM.xlsx-4_shScrDMSO_Jensen_Enrichr-Unnamed_191
Caption: DMSO and shMfn1 TMZ cells, respectively, detected in three replicates per condition (Supplementary Dataset **S1**)  Supplementary Dataset S1
Genes (18): AGRN, CORO1C, EFTUD2, EIF4H, MCM6, PARK7, PDCD6, PLD3, PSAP, PSMD11, RAB1A, RAD23B, RANGAP1, RPL10A, SERBP1, SRSF1, SRSF2, TXNDC5

Column: 41598_2024_51427_MOESM2_ESM.xlsx-4_shScrDMSO_Jensen_Enrichr-Unnamed_192
Caption: DMSO and shMfn1 TMZ cells, respectively, detected in three replicates per condition (Supplementary Dataset **S1**)  Supplementary Dataset S1
Genes (18): APEH, API5, CHPF, ERP29, ESD, ITIH2, KHSRP, MET, NUCB1, PPP1CB, PROS1, RBBP7, RBM8A, REXO2, SDCBP, SRI, STIP1, YWHAZ

Column: 41598_2024_51427_MOESM2_ESM.xlsx-4_shScrDMSO_Jensen_Enrichr-Unnamed_193
Caption: DMSO and shMfn1 TMZ cells, respectively, detected in three replicates per condition (Supplementary Dataset **S1**)  Supplementary Dataset S1
Genes (18): AGRN, CANT1, CD81, CFL2, FKBP4, FUS, GAPDH, HNRNPA1, MAN2A1, NPEPPS, PLTP, PPM1G, PSMD13, RAD23B, RPL10A, SDCBP, SFPQ, UBE2D3

Column: 41598_2024_51427_MOESM2_ESM.xlsx-4_shScrDMSO_Jensen_Enrichr-Unnamed_194
Caption: DMSO and shMfn1 TMZ cells, respectively, detected in three replicates per condition (Supplementary Dataset **S1**)  Supplementary Dataset S1
Genes (17): ASNS, CDC42, CLSTN1, CUL1, DNAJC3, DNAJC7, FKBP3, HNRNPA3, PDCD6, PPM1L, PPP1CB, PSAP, RUVBL1, SCRG1, SMPDL3A, TUBB6, TXNDC5

Column: 41598_2024_51427_MOESM2_ESM.xlsx-4_shScrDMSO_Jensen_Enrichr-Unnamed_195
Caption: DMSO and shMfn1 TMZ cells, respectively, detected in three replicates per condition (Supplementary Dataset **S1**)  Supplementary Dataset S1
Genes (18): API5, CSF1, DNAJC7, EEF2, ESD, GANAB, HSP90B1, KPNA4, KPNB1, MCM2, MCM3, NAGLU, NPEPPS, PGK1, PLOD3, RAB1B, RPL10L, TXNL1

Column: 41598_2024_51427_MOESM2_ESM.xlsx-4_shScrDMSO_Jensen_Enrichr-Unnamed_196
Caption: DMSO and shMfn1 TMZ cells, respectively, detected in three replicates per condition (Supplementary Dataset **S1**)  Supplementary Dataset S1
Genes (18): ALDH9A1, COPS4, CORO1C, FAM3C, FUS, LAMP1, MCM3, MCM5, PACSIN2, PDCD6, PEBP1, PLOD2, PLTP, RAB5C, RBBP4, RPL35A, SRSF1, TUBB6

Column: 41598_2024_51427_MOESM2_ESM.xlsx-4_shScrDMSO_Jensen_Enrichr-Unnamed_197
Caption: DMSO and shMfn1 TMZ cells, respectively, detected in three replicates per condition (Supplementary Dataset **S1**)  Supplementary Dataset S1
Genes (18): ARL3, ASNS, ATP6V1H, CDH2, EIF4H, FDPS, HNRNPAB, KPNA2, MCM5, NAGLU, NSFL1C, PARK7, PLOD1, PROS1, RAB1A, SNRPA1, STIP1, TYRP1

Column: 41598_2024_51427_MOESM2_ESM.xlsx-4_shScrDMSO_Jensen_Enrichr-Unnamed_198
Caption: DMSO and shMfn1 TMZ cells, respectively, detected in three replicates per condition (Supplementary Dataset **S1**)  Supplementary Dataset S1
Genes (18): APEH, API5, COPS6, EEF2, GLO1, HADH, ITIH2, LAMP1, LRRC4B, NECAP2, PARK7, PFDN2, RBBP7, SDCBP, SNRPA1, SRI, TUBB3, UBE2D3

Column: 41598_2024_51427_MOESM2_ESM.xlsx-4_shScrDMSO_Jensen_Enrichr-Unnamed_199
Caption: DMSO and shMfn1 TMZ cells, respectively, detected in three replicates per condition (Supplementary Dataset **S1**)  Supplementary Dataset S1
Genes (17): APEH, ARPC2, CANT1, CDH2, CFL2, CLSTN1, COPS4, CUL1, EIF3L, FUS, HSPA8, KPNA3, MARCKSL1, MCM6, PPM1G, RAP1A, RPL10A

Column: 41598_2024_51427_MOESM2_ESM.xlsx-4_shScrDMSO_Jensen_Enrichr-Unnamed_200
Caption: DMSO and shMfn1 TMZ cells, respectively, detected in three replicates per condition (Supplementary Dataset **S1**)  Supplementary Dataset S1
Genes (18): ARPC3, ATP6V1H, CBX3, DUT, EIF3I, GANAB, GAPDH, HSP90B1, IPO5, MCM2, MSN, NSFL1C, PDIA3, PLOD3, PPM1L, RPL10A, RUVBL1, TUBB3

Column: 41598_2024_51427_MOESM2_ESM.xlsx-4_shScrDMSO_Jensen_Enrichr-Unnamed_201
Caption: DMSO and shMfn1 TMZ cells, respectively, detected in three replicates per condition (Supplementary Dataset **S1**)  Supplementary Dataset S1
Genes (18): CFL2, COPS6, CPD, EIF3G, HSPA2, HSPA4, HSPA8, LAMP2, NARS1, PDXK, PLOD2, PPP1CB, RAB1B, RBBP4, SMPDL3A, STIP1, TXNRD1, USP5

Column: 41598_2024_51427_MOESM2_ESM.xlsx-4_shScrDMSO_Jensen_Enrichr-Unnamed_202
Caption: DMSO and shMfn1 TMZ cells, respectively, detected in three replicates per condition (Supplementary Dataset **S1**)  Supplementary Dataset S1
Genes (18): ADAM10, ARPC2, CFL1, CPE, EEF2, EIF3H, EIF4H, G3BP1, HNRNPAB, MCM2, NONO, NPEPPS, PLOD1, PPP1CB, RUVBL1, SRI, SRSF1, UBE2I

Column: 41598_2024_51427_MOESM2_ESM.xlsx-4_shScrDMSO_Jensen_Enrichr-Unnamed_203
Caption: DMSO and shMfn1 TMZ cells, respectively, detected in three replicates per condition (Supplementary Dataset **S1**)  Supplementary Dataset S1
Genes (18): ARPC3, DNAJA1, EFTUD2, GANAB, IGF2R, KPNA4, LAMP2, NONO, PARK7, PCOLCE, PSAP, RAB1A, RBBP7, SRI, STUB1, TBCA, TPP2, TUBB6

Column: 41598_2024_51427_MOESM2_ESM.xlsx-4_shScrDMSO_Jensen_Enrichr-Unnamed_204
Caption: DMSO and shMfn1 TMZ cells, respectively, detected in three replicates per condition (Supplementary Dataset **S1**)  Supplementary Dataset S1
Genes (18): ACO2, APEH, ARPC2, CFL1, CPD, EIF2S2, EIF3E, ESD, GOT2, ITIH2, KIF5B, KPNA3, MARCKS, MARCKSL1, NAGLU, PGD, PPM1G, RBBP4

Column: 41598_2024_51427_MOESM2_ESM.xlsx-4_shScrDMSO_Jensen_Enrichr-Unnamed_205
Caption: DMSO and shMfn1 TMZ cells, respectively, detected in three replicates per condition (Supplementary Dataset **S1**)  Supplementary Dataset S1
Genes (18): AP2M1, ARPC4, CAND1, CANT1, CFL2, COPS4, COPS8, CPD, CPE, DUT, EIF3L, EIF4H, ILF2, KPNA4, LAMP1, P4HB, PLTP, RPL10A

Column: 41598_2024_51427_MOESM2_ESM.xlsx-4_shScrDMSO_Jensen_Enrichr-Unnamed_206
Caption: DMSO and shMfn1 TMZ cells, respectively, detected in three replicates per condition (Supplementary Dataset **S1**)  Supplementary Dataset S1
Genes (18): ARHGDIA, ARPC5, CAPRIN1, CDH2, EIF3F, EIF3I, EIF4G1, KPNA3, MAP2K1, MARCKSL1, NSFL1C, PDIA6, PPM1L, PPP1CB, RBBP4, TPP2, TXNDC5, TXNRD1

Column: 41598_2024_51427_MOESM2_ESM.xlsx-4_shScrDMSO_Jensen_Enrichr-Unnamed_207
Caption: DMSO and shMfn1 TMZ cells, respectively, detected in three replicates per condition (Supplementary Dataset **S1**)  Supplementary Dataset S1
Genes (18): ACO2, AP2M1, API5, COPS6, EIF3C, GLOD4, GNB1, HNRNPAB, HSPA2, ITGB1, NPEPPS, PDIA4, RAB1B, RBBP7, RPS9, RUVBL1, TUBB3, TXNL1

Column: 41598_2024_51427_MOESM2_ESM.xlsx-4_shScrDMSO_Jensen_Enrichr-Unnamed_208
Caption: DMSO and shMfn1 TMZ cells, respectively, detected in three replicates per condition (Supplementary Dataset **S1**)  Supplementary Dataset S1
Genes (17): ACLY, ARHGDIB, ARPC3, BUB3, CFL2, COPS8, DNAJA2, EIF2S2, EIF3A, FUS, GNAS, HSP90AB1, MAP2K1, RPS7, SRSF1, TPD52L2, TUBB6

Column: 41598_2024_51427_MOESM2_ESM.xlsx-4_shScrDMSO_Jensen_Enrichr-Unnamed_209
Caption: DMSO and shMfn1 TMZ cells, respectively, detected in three replicates per condition (Supplementary Dataset **S1**)  Supplementary Dataset S1
Genes (18): ASNS, CHMP2A, DNAJA1, EIF2S1, EIF3B, EIF4G1, GNAS, HNRNPA1, KPNA2, MARCKS, NAGLU, PROCR, RPS9, RUVBL1, STUB1, TPM4, TYRP1, WDR1

Column: 41598_2024_51427_MOESM2_ESM.xlsx-4_shScrDMSO_Jensen_Enrichr-Unnamed_210
Caption: DMSO and shMfn1 TMZ cells, respectively, detected in three replicates per condition (Supplementary Dataset **S1**)  Supplementary Dataset S1
Genes (18): CPE, CYCS, EEF2, EIF4A2, HIC2, HNRNPA3, IGF2R, IST1, ITGB1, KPNA3, LAMP1, LAMP2, MARCKS, MCM7, P4HB, RAB14, RPS7, SRI

Column: 41598_2024_51427_MOESM2_ESM.xlsx-4_shScrDMSO_Jensen_Enrichr-Unnamed_211
Caption: DMSO and shMfn1 TMZ cells, respectively, detected in three replicates per condition (Supplementary Dataset **S1**)  Supplementary Dataset S1
Genes (17): CDH2, CFL1, COPS4, CPE, DUT, EIF3A, EIF3L, EIF4A1, HSP90AB1, ILF3, PPM1G, PSAT1, PSPH, RPL7A, TPM3, TPM4, TPP2

Column: 41598_2024_51427_MOESM2_ESM.xlsx-4_shScrDMSO_Jensen_Enrichr-Unnamed_212
Caption: DMSO and shMfn1 TMZ cells, respectively, detected in three replicates per condition (Supplementary Dataset **S1**)  Supplementary Dataset S1
Genes (16): APP, CDC42, COPE, EIF3B, EIF3I, IST1, KPNA4, NSFL1C, PSPC1, RPS8, RRM2, SCPEP1, SH3GL1, TUBB3, UBA1, WDR1

Column: 41598_2024_51427_MOESM2_ESM.xlsx-4_shScrDMSO_Jensen_Enrichr-Unnamed_213
Caption: DMSO and shMfn1 TMZ cells, respectively, detected in three replicates per condition (Supplementary Dataset **S1**)  Supplementary Dataset S1
Genes (17): CFL2, COPS6, EIF4A2, GANAB, GLOD4, HNRNPAB, IMPDH2, ITGB1, KPNA3, MAN2B1, MAP2K1, MCM7, NUCLEOLIN, PTBP1, RPS5, TPM3, UBE2L3

Column: 41598_2024_51427_MOESM2_ESM.xlsx-4_shScrDMSO_Jensen_Enrichr-Unnamed_214
Caption: DMSO and shMfn1 TMZ cells, respectively, detected in three replicates per condition (Supplementary Dataset **S1**)  Supplementary Dataset S1
Genes (17): AP2M1, APP, ARPC2, B4GALT3, BLMH, CAPZB, DNAJA2, DNAJB11, GLOD4, LGALS3, RBBP4, RPL7A, RPS7, RPS8, RUVBL1, SOD1, STX7

Column: 41598_2024_51427_MOESM2_ESM.xlsx-4_shScrDMSO_Jensen_Enrichr-Unnamed_215
Caption: DMSO and shMfn1 TMZ cells, respectively, detected in three replicates per condition (Supplementary Dataset **S1**)  Supplementary Dataset S1
Genes (17): ARPC3, COPS8, DNAJA2, EIF3L, EIF4H, HSP90AB1, LAMP2, MAP2K1, RPS14, RPS5, RPSA, SCPEP1, SPARC, SPR, SRSF2, STUB1, USP5

Column: 41598_2024_51427_MOESM2_ESM.xlsx-4_shScrDMSO_Jensen_Enrichr-Unnamed_216
Caption: DMSO and shMfn1 TMZ cells, respectively, detected in three replicates per condition (Supplementary Dataset **S1**)  Supplementary Dataset S1
Genes (18): CFL1, COPE, CPD, ECI1, EIF3G, ERP29, IST1, NACA, P4HB, PCDHGB2, PGD, PTBP1, RBBP7, RPS16, RPS9, SCRN1, STUB1, STX7

Column: 41598_2024_51427_MOESM2_ESM.xlsx-4_shScrDMSO_Jensen_Enrichr-Unnamed_217
Caption: DMSO and shMfn1 TMZ cells, respectively, detected in three replicates per condition (Supplementary Dataset **S1**)  Supplementary Dataset S1
Genes (19): ADAMTS1, CAPZB, CPE, EIF3A, EIF3E, EIF3H, GNB2, HK1, KPNA4, LGALS1, LGALS3BP, MARCKSL1, MYADM, RPS7, RPS8, RPSA, SNRPD2, STUB1, TUBA4A

Column: 41598_2024_51427_MOESM2_ESM.xlsx-4_shScrDMSO_Jensen_Enrichr-Unnamed_218
Caption: DMSO and shMfn1 TMZ cells, respectively, detected in three replicates per condition (Supplementary Dataset **S1**)  Supplementary Dataset S1
Genes (19): ACLY, BOC, CMPK1, COL5A3, DUT, EIF3B, EIF3E, FTH1, KPNA3, MCM7, PGD, RAN, RPS19, SGCE, SPR, STUB1, TMOD3, TPM4, TPP2

Column: 41598_2024_51427_MOESM2_ESM.xlsx-4_shScrDMSO_Jensen_Enrichr-Unnamed_219
Caption: DMSO and shMfn1 TMZ cells, respectively, detected in three replicates per condition (Supplementary Dataset **S1**)  Supplementary Dataset S1
Genes (19): ACO2, AP2M1, APP, EIF3B, EIF3E, GM2A, GNB1, IST1, ME1, MINPP1, P4HB, PPIB, RPS18, RPS6, SCRN1, TUBA4A, TXNRD1, UBAP2L, YBX1

Column: 41598_2024_51427_MOESM2_ESM.xlsx-4_shScrDMSO_Jensen_Enrichr-Unnamed_220
Caption: DMSO and shMfn1 TMZ cells, respectively, detected in three replicates per condition (Supplementary Dataset **S1**)  Supplementary Dataset S1
Genes (18): ACLY, ADAMTS1, BOC, CDK2, COPS8, EFHD2, EIF3A, ELAVL1, FKBP4, HNRNPAB, IFNAR2, NUCLEOLIN, P4HB, PGD, PPP2R1A, SNRPD3, SPARC, TPM3

Column: 41598_2024_51427_MOESM2_ESM.xlsx-4_shScrDMSO_Jensen_Enrichr-Unnamed_221
Caption: DMSO and shMfn1 TMZ cells, respectively, detected in three replicates per condition (Supplementary Dataset **S1**)  Supplementary Dataset S1
Genes (18): ATP6V1E1, BOC, ECI1, EFHD2, EIF3A, EIF4G1, FTH1, KPNB1, LMNB1, MAP2K1, MINPP1, PDIA6, PGLS, RPS8, SRSF2, TPD52L2, TPT1, UBE2N

Column: 41598_2024_51427_MOESM2_ESM.xlsx-4_shScrDMSO_Jensen_Enrichr-Unnamed_222
Caption: DMSO and shMfn1 TMZ cells, respectively, detected in three replicates per condition (Supplementary Dataset **S1**)  Supplementary Dataset S1
Genes (18): ACLY, ACP2, DAG1, DNAJA1, ERP29, GNAS, IFI30, ITGB1, ME1, NUCLEOLIN, PFKP, PPID, RBM3, RPS11, RPS5, RPS9, TNPO1, TPT1

Column: 41598_2024_51427_MOESM2_ESM.xlsx-4_shScrDMSO_Jensen_Enrichr-Unnamed_223
Caption: DMSO and shMfn1 TMZ cells, respectively, detected in three replicates per condition (Supplementary Dataset **S1**)  Supplementary Dataset S1
Genes (17): ADAM9, ATP6V1A, B2M, CHMP2A, EFHD2, EIF3B, HSP90AB1, LGALS1, MARCKS, NEO1, PFKP, PROCR, RPL7A, RPS7, SRSF2, STX7, UBAP2L

Column: 41598_2024_51427_MOESM2_ESM.xlsx-4_shScrDMSO_Jensen_Enrichr-Unnamed_224
Caption: DMSO and shMfn1 TMZ cells, respectively, detected in three replicates per condition (Supplementary Dataset **S1**)  Supplementary Dataset S1
Genes (17): ACP1, ADAM17, CYCS, DAG1, EIF3B, EIF4A2, ERP29, IDI1, PGLS, PTBP1, RAB14, RPSA, SNRPD3, SNRPE, TMPO, TPM4, WDR1

Column: 41598_2024_51427_MOESM2_ESM.xlsx-4_shScrDMSO_Jensen_Enrichr-Unnamed_225
Caption: DMSO and shMfn1 TMZ cells, respectively, detected in three replicates per condition (Supplementary Dataset **S1**)  Supplementary Dataset S1
Genes (18): ADAM9, APP, ATP6V1E1, CAPZB, COPS8, EIF2A, EIF3L, EIF4A2, EIF5A, FKBP4, IST1, MCM7, PGD, PGM1, SRSF2, TNPO1, UBAP2L, VCP

Column: 41598_2024_51427_MOESM2_ESM.xlsx-4_shScrDMSO_Jensen_Enrichr-Unnamed_226
Caption: DMSO and shMfn1 TMZ cells, respectively, detected in three replicates per condition (Supplementary Dataset **S1**)  Supplementary Dataset S1
Genes (18): APP, ARSA, COPE, DDX5, EIF3I, EIF5A, HSP90AA1, KPNB1, NEO1, PPIB, RPL7A, RPS11, SNRPD3, SNRPE, SPARC, SPR, TPM3, TUBA4A

Column: 41598_2024_51427_MOESM2_ESM.xlsx-4_shScrDMSO_Jensen_Enrichr-Unnamed_227
Caption: DMSO and shMfn1 TMZ cells, respectively, detected in three replicates per condition (Supplementary Dataset **S1**)  Supplementary Dataset S1
Genes (17): ACLY, ACP1, ACTR2, ATP6V1E1, ATP6V1G1, B2M, BOC, COPA, EIF4G1, FKBP4, GLOD4, IGFBP4, PDCD6IP, PREP, SCPEP1, SNRPB, SPARC

Column: 41598_2024_51427_MOESM2_ESM.xlsx-4_shScrDMSO_Jensen_Enrichr-Unnamed_228
Caption: DMSO and shMfn1 TMZ cells, respectively, detected in three replicates per condition (Supplementary Dataset **S1**)  Supplementary Dataset S1
Genes (18): ACTN1, DNAJA2, FKBP3, HSP90AA1, IFI30, ITGA4, ITGB1, KPNB1, ME1, MINPP1, PGM1, PREP, PTBP1, RAB5C, RPS10, RPS11, RPS8, TSG101

Column: 41598_2024_51427_MOESM2_ESM.xlsx-4_shScrDMSO_Jensen_Enrichr-Unnamed_229
Caption: DMSO and shMfn1 TMZ cells, respectively, detected in three replicates per condition (Supplementary Dataset **S1**)  Supplementary Dataset S1
Genes (18): ADSL, ARL3, ATP6AP1, B2M, BROX, CA6, CAPZB, EIF5A, IFI30, KPNB1, NUCLEOLIN, RBM8A, RPS13, RPS5, SNRPB, STUB1, UBE2L3, YWHAE

Column: 41598_2024_51427_MOESM2_ESM.xlsx-4_shScrDMSO_Jensen_Enrichr-Unnamed_230
Caption: DMSO and shMfn1 TMZ cells, respectively, detected in three replicates per condition (Supplementary Dataset **S1**)  Supplementary Dataset S1
Genes (17): ACTR2, ATP6AP2, GLO1, KRT8, LGALS3, P4HB, PDCD6IP, PGLS, PPID, PSMD13, RAB5C, SPR, SRSF2, STX7, TMPO, UBE2L3, WDR1

Column: 41598_2024_51427_MOESM2_ESM.xlsx-4_shScrDMSO_Jensen_Enrichr-Unnamed_231
Caption: DMSO and shMfn1 TMZ cells, respectively, detected in three replicates per condition (Supplementary Dataset **S1**)  Supplementary Dataset S1
Genes (15): AK2, ARL3, ATP6V1A, EIF2A, EIF3A, ERP29, HSP90AA1, LGALS3, MCM7, RPS14, RPSA, SCRN1, TALDO1, TNPO1, VPS37C

Column: 41598_2024_51427_MOESM2_ESM.xlsx-4_shScrDMSO_Jensen_Enrichr-Unnamed_232
Caption: DMSO and shMfn1 TMZ cells, respectively, detected in three replicates per condition (Supplementary Dataset **S1**)  Supplementary Dataset S1
Genes (17): ADAM9, ADAMTS1, ADSL, AEBP1, ARSA, DDX6, EIF3B, GLO1, LGALS1, MIF, NEO1, PGD, PLAUR, RPL13A, RPS12, RPS14, YWHAB

Column: 41598_2024_51427_MOESM2_ESM.xlsx-4_shScrDMSO_Jensen_Enrichr-Unnamed_233
Caption: DMSO and shMfn1 TMZ cells, respectively, detected in three replicates per condition (Supplementary Dataset **S1**)  Supplementary Dataset S1
Genes (17): ACTN4, AK2, ATP6V1G1, BOC, CUL1, EDF1, EIF4A2, HMGB2, HSP90B1, IDI1, LGALS1, PDCD6IP, SNRPD2, SNRPE, TUBA4A, VPS37B, YWHAH

Column: 41598_2024_51427_MOESM2_ESM.xlsx-4_shScrDMSO_Jensen_Enrichr-Unnamed_234
Caption: DMSO and shMfn1 TMZ cells, respectively, detected in three replicates per condition (Supplementary Dataset **S1**)  Supplementary Dataset S1
Genes (18): ACLY, ACTN1, AEBP1, AP1B1, APP, BRK1, DNAJC3, FKBP4, HSP90AA1, ME1, PLD3, PPP2R1A, RANGAP1, RAP1A, SNRPD2, TWSG1, VCP, VPS37C

Column: 41598_2024_51427_MOESM2_ESM.xlsx-4_shScrDMSO_Jensen_Enrichr-Unnamed_235
Caption: DMSO and shMfn1 TMZ cells, respectively, detected in three replicates per condition (Supplementary Dataset **S1**)  Supplementary Dataset S1
Genes (17): BROX, BTD, EFHD2, GLRX3, HSP90B1, KPNB1, KRT8, LAMC1, MINPP1, NPC1, PPP2R1A, PSAP, PSMD12, REXO2, RPL13A, SPARC, UBAP2L

Column: 41598_2024_51427_MOESM2_ESM.xlsx-4_shScrDMSO_Jensen_Enrichr-Unnamed_236
Caption: DMSO and shMfn1 TMZ cells, respectively, detected in three replicates per condition (Supplementary Dataset **S1**)  Supplementary Dataset S1
Genes (18): ACTN4, ATP6AP2, COPA, DCT, ECI1, EDF1, ESD, KARS1, NUCLEOLIN, PGLS, RAD23B, RAP1A, SNRPB, SNRPD3, STIP1, TALDO1, UBAP2L, YBX1

Column: 41598_2024_51427_MOESM2_ESM.xlsx-4_shScrDMSO_Jensen_Enrichr-Unnamed_237
Caption: DMSO and shMfn1 TMZ cells, respectively, detected in three replicates per condition (Supplementary Dataset **S1**)  Supplementary Dataset S1
Genes (18): ATP6V1B2, DNAJC3, IFI30, KARS1, MIF, PGK1, PSAP, RAB5C, RANGAP1, RPS11, SDCBP, SGCE, SNRPD3, SRSF2, TAGLN2, TNPO1, TSG101, VPS37C

Column: 41598_2024_51427_MOESM2_ESM.xlsx-4_shScrDMSO_Jensen_Enrichr-Unnamed_238
Caption: DMSO and shMfn1 TMZ cells, respectively, detected in three replicates per condition (Supplementary Dataset **S1**)  Supplementary Dataset S1
Genes (18): ACTN4, ARL3, B2M, CAPZB, CDC37, DPP7, ERP29, ESD, LGALS1, MYH9, NEO1, PKM, PSMD13, REXO2, RPL13A, RPS11, TLN1, TXNDC5

Column: 41598_2024_51427_MOESM2_ESM.xlsx-4_shScrDMSO_Jensen_Enrichr-Unnamed_239
Caption: DMSO and shMfn1 TMZ cells, respectively, detected in three replicates per condition (Supplementary Dataset **S1**)  Supplementary Dataset S1
Genes (18): ACP1, ADAM9, ARL3, ATP6V0D1, B2M, CHMP3, DNAJC7, EDF1, EZR, FTH1, GLO1, GOT1, MAN2A1, PGK1, PPA1, RAD23B, RPS10, YWHAQ

Column: 41598_2024_51427_MOESM2_ESM.xlsx-4_shScrDMSO_Jensen_Enrichr-Unnamed_240
Caption: DMSO and shMfn1 TMZ cells, respectively, detected in three replicates per condition (Supplementary Dataset **S1**)  Supplementary Dataset S1
Genes (18): AK2, CDH13, DAG1, DNAJC3, EIF2A, EZR, GLO1, GM2A, GOT2, MCM3, MYL12A, PGM1, PSAP, RPS10, RPS3A, SDC4, SNRPE, TXNDC5

Column: 41598_2024_51427_MOESM2_ESM.xlsx-4_shScrDMSO_Jensen_Enrichr-Unnamed_241
Caption: DMSO and shMfn1 TMZ cells, respectively, detected in three replicates per condition (Supplementary Dataset **S1**)  Supplementary Dataset S1
Genes (18): AEBP1, ARPC4, ARSA, EIF2A, EIF5A, EMILIN1, ESD, FBLN1, FKBP4, GOT1, ITGA6, MCM5, PKM, POFUT4, RANGAP1, SDC4, SNX1, UBAP2L

Column: 41598_2024_51427_MOESM2_ESM.xlsx-4_shScrDMSO_Jensen_Enrichr-Unnamed_242
Caption: DMSO and shMfn1 TMZ cells, respectively, detected in three replicates per condition (Supplementary Dataset **S1**)  Supplementary Dataset S1
Genes (18): ACTR2, ARPC5, ARSA, BROX, DNAJC7, GOT2, HSP90B1, KPNB1, NDRG1, NEO1, PLTP, POFUT4, REXO2, SLC25A5, SNRPA1, SNRPD3, SNX2, TXN

Column: 41598_2024_51427_MOESM2_ESM.xlsx-4_shScrDMSO_Jensen_Enrichr-Unnamed_243
Caption: DMSO and shMfn1 TMZ cells, respectively, detected in three replicates per condition (Supplementary Dataset **S1**)  Supplementary Dataset S1
Genes (18): ACTR3, ARPC4, ATP6V1E1, BROX, EEF2, H3C1, HSP90AA1, HSPA9, MCM3, MCM6, MET, PLD3, RAD23B, RAP1A, SNRPB, SYNGR2, TALDO1, TXN

Column: 41598_2024_51427_MOESM2_ESM.xlsx-4_shScrDMSO_Jensen_Enrichr-Unnamed_244
Caption: DMSO and shMfn1 TMZ cells, respectively, detected in three replicates per condition (Supplementary Dataset **S1**)  Supplementary Dataset S1
Genes (17): ACTR2, ADSL, ARPC5, COPS4, FBLN5, FDPS, MCM5, MET, MIF, PSAP, RAB5C, RACGAP1, RPS11, SFPQ, SLC25A4, SNX3, TALDO1

Column: 41598_2024_51427_MOESM2_ESM.xlsx-4_shScrDMSO_Jensen_Enrichr-Unnamed_245
Caption: DMSO and shMfn1 TMZ cells, respectively, detected in three replicates per condition (Supplementary Dataset **S1**)  Supplementary Dataset S1
Genes (18): ACTN4, API5, ARL3, B2M, DNAJC7, EEF2, ESD, GAPDH, HSP90AA1, MIF, MOB1B, PCBP1, PDCD6IP, RAB1A, SNRPA1, SNX1, STIP1, TSPAN9

Column: 41598_2024_51427_MOESM2_ESM.xlsx-4_shScrDMSO_Jensen_Enrichr-Unnamed_246
Caption: DMSO and shMfn1 TMZ cells, respectively, detected in three replicates per condition (Supplementary Dataset **S1**)  Supplementary Dataset S1
Genes (18): ACTN4, CANT1, COPS4, COPS6, DCT, FUS, GLO1, ITGA4, MCM6, PCBP1, PCBP2, PGK1, SDCBP, SMPDL3A, SYNGR2, TMPO, TWSG1, VPS37C

Column: 41598_2024_51427_MOESM2_ESM.xlsx-4_shScrDMSO_Jensen_Enrichr-Unnamed_247
Caption: DMSO and shMfn1 TMZ cells, respectively, detected in three replicates per condition (Supplementary Dataset **S1**)  Supplementary Dataset S1
Genes (18): AK2, APOD, ARPC2, ATP6AP1, CBX3, EEF1D, EIF2A, KARS1, MAN2A1, MCM2, MET, MOB1B, PCBP2, PPM1L, RPL13A, SNX2, TWSG1, TXNDC5

Column: 41598_2024_51427_MOESM2_ESM.xlsx-4_shScrDMSO_Jensen_Enrichr-Unnamed_248
Caption: DMSO and shMfn1 TMZ cells, respectively, detected in three replicates per condition (Supplementary Dataset **S1**)  Supplementary Dataset S1
Genes (18): AEBP1, ALDH9A1, APOE, ARPC3, ARSA, CDC37, COPS6, EDF1, FRRS1, G3BP1, GAPDH, GOT1, HSPA4, KARS1, MAP4, MCM3, RACGAP1, VPS37C

Column: 41598_2024_51427_MOESM2_ESM.xlsx-4_shScrDMSO_Jensen_Enrichr-Unnamed_249
Caption: DMSO and shMfn1 TMZ cells, respectively, detected in three replicates per condition (Supplementary Dataset **S1**)  Supplementary Dataset S1
Genes (18): ARPC2, ATF6B, ATP6V1G1, CDC37, ESD, GOT2, HSP90B1, MAP4, MCM5, NACA, NONO, RAB1A, RANGAP1, RPL13A, SMPDL3A, SPTBN1, TAGLN2, TSPAN9

Column: 41598_2024_51427_MOESM2_ESM.xlsx-4_shScrDMSO_Jensen_Enrichr-Unnamed_250
Caption: DMSO and shMfn1 TMZ cells, respectively, detected in three replicates per condition (Supplementary Dataset **S1**)  Supplementary Dataset S1
Genes (18): ACTN1, ARPC3, ARPC4, CPD, CTSA, IDH2, ITIH2, MCM2, PCBP1, RAB1B, RAP1A, REXO2, SNRPA1, SPTBN1, TAGLN2, TLN1, UAP1L1, VPS37B

Column: 41598_2024_51427_MOESM2_ESM.xlsx-4_shScrDMSO_Jensen_Enrichr-Unnamed_251
Caption: DMSO and shMfn1 TMZ cells, respectively, detected in three replicates per condition (Supplementary Dataset **S1**)  Supplementary Dataset S1
Genes (18): ALDH9A1, ARPC5, ATP6V1H, BROX, CANT1, CBX1, CPE, GNG12, NACA, PCBP2, PFDN2, PFN1, PSAP, RAD23B, RANGAP1, RCC2, TLN1, TYRP1

Column: 41598_2024_51427_MOESM2_ESM.xlsx-4_shScrDMSO_Jensen_Enrichr-Unnamed_252
Caption: DMSO and shMfn1 TMZ cells, respectively, detected in three replicates per condition (Supplementary Dataset **S1**)  Supplementary Dataset S1
Genes (18): AIMP1, CPD, DNAJC3, EEF2, ESD, KRT8, MANF, MCM6, PFN1, PLTP, PPM1L, RAB1A, RAD23B, SDC4, SLC3A2, SPTBN1, TBCA, TPP1

Column: 41598_2024_51427_MOESM2_ESM.xlsx-4_shScrDMSO_Jensen_Enrichr-Unnamed_253
Caption: DMSO and shMfn1 TMZ cells, respectively, detected in three replicates per condition (Supplementary Dataset **S1**)  Supplementary Dataset S1
Genes (17): ATP1A2, COPS4, COPS8, CPE, CTSA, DNAJC3, EEF2, GAPDH, ITIH2, PGK1, PKM, POFUT4, RAB1B, RPS26, SDC4, TALDO1, TXNDC5

Column: 41598_2024_51427_MOESM2_ESM.xlsx-4_shScrDMSO_Jensen_Enrichr-Unnamed_254
Caption: DMSO and shMfn1 TMZ cells, respectively, detected in three replicates per condition (Supplementary Dataset **S1**)  Supplementary Dataset S1
Genes (18): ANLN, CANT1, CCT6A, DNAJC7, EIF2S2, ITGB1, MIF, MOB1B, PLTP, POFUT4, RCC2, SFPQ, SMPDL3A, SRI, SRSF1, TPP1, TWF1, YARS1

Column: 41598_2024_51427_MOESM2_ESM.xlsx-4_shScrDMSO_Jensen_Enrichr-Unnamed_255
Caption: DMSO and shMfn1 TMZ cells, respectively, detected in three replicates per condition (Supplementary Dataset **S1**)  Supplementary Dataset S1
Genes (18): ACTN4, ATP1A1, CALU, COPS6, COPS8, EEF1D, FDPS, HSP90AB1, IGF2R, MANF, MCM3, OTUB1, PPM1L, SRI, TF, TWF1, TXN, TXNDC5

Column: 41598_2024_51427_MOESM2_ESM.xlsx-4_shScrDMSO_Jensen_Enrichr-Unnamed_256
Caption: DMSO and shMfn1 TMZ cells, respectively, detected in three replicates per condition (Supplementary Dataset **S1**)  Supplementary Dataset S1
Genes (18): ARPC2, ATP6V1B2, COPS4, GOT1, H4C1, ITGB1, MCM2, MCM5, PPM1G, RAB1B, RPS26, SNX3, SPATS2L, THBS1, TWSG1, TXN, UBE2I, WDR1
